Source: Rummagene, which extracts columns of genes from supplementary tables. Genes are given as human symbols even where the study used another organism, and not in the table's order.

Genes (29): ZC3H12C, MMD, TMEM238, ZFAND6, RCAN1, CMPK1, NCOA7, CST3, PMAIP1, PRR13, WASL, WIPF3, MARCKS, TIFA, SERF2, CAMK2D, LY75, RAB1A, PERP, GSTP1, TMEM208, SMIM22, KDELR2, ATP6V1G1, IL1B, RHOB, CSF2, RAD21, DSTN
Column: ppat.1008851.s008.xlsx-UP_aafA_genes_overlap-Common_to_Duodenum_and_Jejunum_and_Ileum

Genes (31): CA9, PHLDA3, NENF, CORO7, RHBDD2, PABIR2, ARTN, LGALS9, ECH1, ENO2, MEF2C, TAX1BP3, GOLT1A, HNRNPD, SERPINE2, DDIT4, UPP1, AUP1, HMGB2, SCD5, SLC6A19, PPP1R35, NDUFA11, SPIN4, CDH1, GCOM1, IRF7, CD44, ALDH2, GATA6, HDGFL2
Column: ppat.1008851.s008.xlsx-UP_aafA_genes_overlap-Common_to_Duodenum_and_Colon

Genes (396): CNOT8, CRB3, AZGP1, PLCXD1, PAK2, FOXO3, JMJD6, MYCL, PLEKHA4, ID3, SYNGR3, LITAF, TRIM29, AFF4, DAPK3, PBXIP1, ARL8A, MUC20, SPRY4, XAB2, ENKD1, PPP1CB, FOXA3, SPINT1, TMEM150B, PMF1, FOXJ3, PSAP, ZBTB43, TNFAIP6, HERPUD1, ADAMTS9, SWAP70, VEGFB, FRMD8, SUMO4, ZMAT3, CKB, CDC42EP1, EOLA2, PSAPL1, HILPDA, SLK, NPHS1, PDP1, KISS1R, PAWR, BAIAP2L1, SERPINE1, BCAR1, SLC20A1, INSIG1, DENND6A, USP12, GEM, FHL2, TMEM74B, PIP5K1A, H1-0, CDC25B, SH2B3, ERBIN, MPZL3, TNFSF14, CCNG2, CARS1, ICOSLG, MX1, HMG20B, NPR1, OAF, RNF39, RHBDF2, KRT16, KBTBD2, MAPK6, CSNK1G2, FOXJ2, ZFAND2B, ZNF394, CERS5, LYPD3, MAP1LC3A, WWTR1, TMEM106A, LNX2, NMUR2, MOB2, ETV3, RCOR1, FUT3, COL16A1, MEX3C, GJC1, DDX39A, CDH3, TGM2, NPC1, IER3IP1, RALGDS, TSPYL2, GPR108, ELF3, NR4A1, NFATC2, ITGAV, SLC52A3, CAMK2N1, SPOCD1, TMEM178A, DHCR7, LRRN4, SELENOM, GADD45B, SIK1, SAP30BP, SMNDC1, SERTAD3, ACOX1, SLC2A1, CCDC9, EAF1, PEMT, BDKRB1, CRTC2, MICA, CPNE1, TMC5, PTGS2, ACSL3, KRAS, TNFRSF1A, TMUB1, ZNF385C, SLC3A2, FBXO32, DPYSL2, APP, DDIT3, ZNF217, LAMA3, A4GALT, VPS4B, IDS, HSF1, FA2H, CCDC88B, NAB1, NKIRAS2, C11orf96, F11R, SREK1IP1, CD40, CHMP1B, NR1H2, GAN, TLCD1, TMEM39A, TNS4, DCUN1D3, TMEM217, MED26, NMB, HEG1, CCL5, SOS1, MYL6B, TJAP1, IL23A, NT5C, HPCAL1, RRAGC, NTF3, ZNF524, RNF223, CDK2AP2, IER2, BCKDK, RAP1GAP, KLF3, CXADR, DNASE2, SUZ12, DUSP4, NDEL1, SRRM1, PHF1, ZNRD2, GFPT2, KIRREL2, VASP, ETS2, SYT8, IFRD1, NHLRC2, STYX, IL19, EZR, UBE2W, RELB, PEDS1, RDH10, RTF1, SLC25A25, HSPB1, ABHD17C, PAK4, GBP1, NAPG, ITPKC, YJU2, B3GNT2, ZFAND3, SCARB2, BMP2, MVD, NRARP, FAM50A, IZUMO4, FOSB, CYP1B1, ACSL4, CTH, CDKN2D, TBC1D10A, OGFRL1, JUND, WTAP, FBXW7, EFNB1, DTX2, PRKCSH, DOC2B, KLF4, ONECUT2, NELFA, FAM241A, IL20, HEXA, ZBTB21, ABHD11, ST3GAL5, SLC15A3, OSER1, KCTD10, DCP1A, IGFBP3, POU2F3, CREB5, TSC22D2, RAPH1, GTPBP1, TP53BP2, AKIRIN1, SLFN11, HMGCS1, CD70, AGFG1, ASPHD1, CSRNP1, DGKE, HECA, NAV2, RIOK3, IHH, TICAM1, ADAP1, SH3BP2, SLC15A4, ADNP2, ARL8B, BROX, ARFIP2, CRIM1, SIAH1, MAN1A1, FOS, HSPA13, ZRSR2, AP1AR, STC2, CXCR4, TVP23C, ISG15, DUSP6, GOLM2, KCNK5, NFATC1, GNA15, WFDC2, NUDT4, IL36G, CDK9, IRF6, WNT4, ZBTB25, DNAJC4, CIMAP1B, CST6, TMEM238L, UBALD1, MAGT1, CLCF1, TPBG, RHPN2, MFSD2A, SHB, SF3A1, ANKLE2, TRPT1, SMG7, SYCE1L, NCK1, ODC1, SH3RF1, YJU2B, TC2N, TNFAIP1, LMBR1, ABI3BP, MUC4, SMURF2, SKIL, FERMT3, GAS7, MMP1, RLIM, PPP1R14B, E2F3, GPRC5A, CGAS, CACNG8, GAD1, SCAF8, ALOX15B, SERPINB7, ACBD3, KRT10, OXSR1, TIMP2, SEC61A1, TNFRSF21, SERPINB2, EFNA1, PSTPIP2, GRAMD1A, TGFB1I1, IL10RA, PDHX, TCF7L2, SIRT6, EFCAB14, APOE, STX5, EBI3, CRY2, LAMB3, SLC6A14, CDCP1, UBQLN2, ARK2N, GNAI1, ZHX2, DNAJB9, PGLS, GNAZ, RARRES2, GRPEL2, DUSP8, CDYL2, IL15RA, SNPH, REL, ATXN7, RELT, PPP1R18, GATA4, AHRR, DUSP1, SMOX, RNF11, PHKG2, TNFRSF14, PER1, STXBP2, CTNND1, SQLE, TGFB1, STYK1, ARMH1, TMEM160, PROSER2, CLK3, N4BP1, KRT6B, CEP72
Column: ppat.1008851.s008.xlsx-UP_aafA_genes_overlap-Common_to_Duodenum_and_Jejunum

Genes (6): RRAS, RTL8C, INAFM1, SCD, ICAM5, CLDN15
Column: ppat.1008851.s008.xlsx-UP_aafA_genes_overlap-Common_to_Duodenum_and_Ileum

Genes (108): STX11, USP10, PTP4A2, USP38, PFDN2, TM6SF2, RAD23B, TAF10, LYPLA2, SMIM15, CD99, RAB7A, PRRG1, AQP5, STK3, RRAS2, SPAG7, STK39, NKX3-1, LRRC42, COX8A, LRRFIP1, LGALSL, ECT2, MRPL14, HDGF, PSENEN, PRSS3, TRAF3IP2, RPS2, EIF5B, PPP1R2, UBE2I, TMOD3, GLUL, EMC8, NFIB, WDR26, RNF128, SLC16A1, SYPL1, CHMP4B, SGMS1, IFNGR2, RBM27, CAB39, MAPK9, IFNGR1, CEACAM5, ST13, PTGES3, FXYD5, EXT1, ETHE1, RHEB, PDLIM1, BARX2, TFG, TPGS1, UBE2F, GADD45A, RB1, ATP5MC2, PRNP, UBE2D1, SNRPB, ABHD14B, AJUBA, IGFBP1, LACTB, SH3BGRL2, YWHAZ, CHMP2B, VAPA, BTG1, RNF145, TAB2, RALA, FGF19, PHLDB2, BCL2A1, AFTPH, HNRNPC, RAP1B, KDSR, RAB2A, QPCT, RPS15, TNFRSF12A, PRPF31, ARFIP1, EIF4EBP1, RPL22L1, UBE2A, WDR83OS, PABPC1, AP2S1, CCDC124, TXNRD1, ATF4, TMEM33, UBE2G1, UPK3A, CUTA, RTN4, MORF4L1, MTHFD2, BPGM
Column: ppat.1008851.s008.xlsx-UP_aafA_genes_overlap-Common_to_Jejunum_and_Colon

Genes (17): SERPINA3, CNN3, EBP, REG4, S100A14, GUCA2A, SRSF5, ZNHIT1, COX6A1, VAMP5, CCDC28A, TFF3, SPINT2, LURAP1L, RABAC1, CDA, ANAPC11
Column: ppat.1008851.s008.xlsx-UP_aafA_genes_overlap-Common_to_Ileum_and_Colon

Genes (14): SCAMP1, CDKN2A, RNF138, TM9SF3, FKBP2, CLIC4, MOB1A, STOM, MRPL41, LAMTOR3, MTMR10, LY6E, CYBA, FAM117B
Column: ppat.1008851.s008.xlsx-UP_aafA_genes_overlap-Common_to_Jejunim_and_Ileum

Genes (370): STRIP2, SEMA4B, CDK18, HLA-G, SIRT1, PORCN, ACHE, DNAH17, SEMA4A, MFGE8, TMEM134, UBAP2, TK1, ROBO3, RFNG, F2R, VIPR1, TMEM231, ABCG1, CDX2, CYP4F12, CEP131, NPPB, PCOLCE, RHBDF1, H2BC21, SP2, NLRC5, VEGFA, PLEKHG5, TPPP3, CDC50B, FAM76A, CDK16, SLC34A2, LOXL4, SCN4B, MLPH, IFI27L1, H2BC18, SCNN1D, UNC119, UCKL1, SAPCD1, PPP1R14C, CAMSAP2, PAQR6, TMEM234, ADCY4, SIRT2, MNMIP1, CLDN6, CCDC85B, COL6A1, LMNA, NTHL1, NPIPB5, PRKCG, GATAD2B, HSD17B7, CNOT9, RIPOR1, SGSH, MNT, PROC, EFEMP2, QSOX1, OR10H1, CSNK1E, PLA2G3, C3, PPP2R5B, SIGIRR, ZDHHC18, BTBD19, PERM1, SDHAF2, UBOX5, TRABD2A, UBXN11, SMAD7, GCKR, ISYNA1, OTUD3, RNF224, RAB24, HAPLN3, QPCTL, MOGAT3, PIAS4, PAN3, ZBTB7A, AMN, MED15, HMCES, LPIN1, ZNF581, IL1RN, PRMT2IP, IFITM10, NRM, FAM89B, IRF3, REM2, PGGHG, PNPLA2, GTF2A1, PPP1R14A, NR1D1, ZNF358, FADS3, GPSM1, ATXN2, MARK4, FAAP20, AKAP17A, NDUFA9, THEMIS2, CBFB, DXO, H1-3, PLIN5, PLBD2, GABBR1, ANKHD1, ERLN, ARHGAP30, ARHGAP27, CGN, CENPA, PHC2, TNFSF12, NOTCH3, KCTD5, ATG16L2, TRIB3, NPTX1, CENPT, PCGF2, CABLES2, DLST, RIPOR3, UBTD1, CCL8, ECM1, WDR54, TMEM132A, CNKSR1, CDH24, PCSK9, EGLN2, NDRG2, AP5Z1, GTPBP2, NXN, FSCN1, CYB5R3, OXT, SUN1, SLCO2A1, C1QL1, THBD, KISS1, TMEM91, HES5, SLC6A7, SEMA3B, MT-ND5, LMNTD2, PDIA4, FLNA, COL7A1, ATF6B, GPCPD1, NDUFB8, OAS3, SPRED1, CFAP46, CBARP, CLASRP, FADS1, PELI2, GTF3C5, FNDC11, MYO15B, FNDC4, STAP2, SLC44A4, MST1, ADGRB2, MT-ND1, CORO1A, CNN2, SLC17A9, KLF6, RREB1, AHDC1, PLEKHG3, NDRG4, SREBF1, ONECUT3, GIPR, NPAS2, ACD, RUNX3, TTC39A, RAB34, CPAMD8, COL9A2, ERN1, RRBP1, PRKAA1, FAM149A, CEACAM1, BRD4, ECSIT, KDM6B, TMEM219, FKBP1B, EHD2, TNIP2, CCN5, TMEM200B, ANKK1, PLEKHO1, PCSK4, RAB44, NLGN2, URAD, CPNE7, NDUFV1, PTGS1, LPAR2, P4HB, MXD3, ZBTB7C, POLR2I, PTBP1, SLC27A3, GPC1, PMPCA, TINAGL1, PITX1, OASL, ARL6IP4, PPP3CA, SAMD1, SLC9A1, CYTH2, CATSPERB, EPS8L1, CELF2, FAM131A, DPCD, RNF125, BCOR, FUBP3, IL3RA, DENND3, RHPN1, ARFRP1, ITGB2, MBOAT7, PDE12, RRP1, NPC1L1, RING1, SLC37A1, ASPH, IGFBP7, DLK2, PICK1, TFAP2A, MIDN, EPOR, ARID5A, PRXL2C, WDR13, ATP6V1C2, GCGR, TLE2, C11orf68, ADORA2B, ARHGAP17, TSPAN5, JUP, ENTPD8, TRPM5, CAPNS1, DAG1, CA12, GM2A, DNM1, CRACR2B, COX6B2, TMEM63B, FGD2, CRYBG2, RBCK1, KRT86, DDR1, FBLIM1, RBP3, AKAP12, MAP7D1, NDUFA13, SLC25A45, ANO9, SHPK, HTR3A, TMEM175, FPGS, RAB3IL1, FSTL1, LYPD5, TP53INP2, SERINC2, RAD9A, CARD10, SCNN1A, EVA1B, RBM4, EPS15L1, SLCO4A1, C12orf57, ZFYVE27, ADAM8, EGFL7, SAXO4, HMGCR, KCNN4, IGSF8, SGSM3, PRR14, GOLGA7B, SETD1B, DEPP1, ANGPTL8, FEZ1, TBX3, TMEM120B, ZFP36L2, LPAR5, ADAMTS15, SLC8B1, ATG9B, HCN3, TNNT1, ERO1A, PDLIM7, TPM2, SLC19A2, GNB5, ELOVL1, ATP6AP1, SLC75A1, TSC22D4, C6orf141, IGFBP2, EXOC3L4, CD7, TTLL10, DLGAP4, SLC25A29, SHC2, CAPN5, METRNL, ATAD3C, LLGL2, SYT11
Column: ppat.1008851.s008.xlsx-UP_aafA_genes_overlap-Unique_to_Duodenum

Genes (227): TUBB, FBP1, EFR3A, RPS6KA3, ECHS1, ERP44, TAGLN2, GNAS, TGFBI, HNRNPK, FEZ2, SH3BGRL3, SET, ANG, PAFAH1B3, SERPINB9, ID2, WASHC4, SPG21, SCAMP3, ERH, ARHGAP42, FAM234A, RPL18A, CASP7, NDUFB10, RPL7A, EIF5A, FOXP1, GPI, PALLD, RAB13, CA2, RPS27A, CYP2B6, TSPAN3, CAV1, RPS19BP1, MLF2, SLPI, LSM14A, ATP6V1F, CFL1, DPM2, COPS6, RPL35, DHRS4L2, SLCO1B3, SPCS1, VDAC1, KDELR1, CTSZ, TFPI, MSRA, PSMA2, BABAM2, NDUFS6, ATP6V0B, S100A11, HEBP1, SKP1, PPM1G, FKBP1A, GGCT, EDF1, GADD45GIP1, HRAS, HNRNPA3, COX16, RAB18, MDH2, PSMB4, ANO6, RHBDL2, UBE2K, SAT2, TAF3, PDZK1IP1, COMMD4, LAMTOR2, NUDC, S100A10, PSMB2, HNRNPR, TAP2, RPL27A, PDLIM5, TMEM87B, KHDC4, MYL9, TLK1, RTN3, HIBADH, B4GALT3, ARPC5, PLOD2, RPL13A, PLP2, PFN1, ZMPSTE24, NUTF2, CSTB, C9orf78, IMMT, STMP1, CYSTM1, TUSC2, ARL14, CLTA, PSMB6, POLR2J, KCNF1, ACTB, RPS26, GPC4, RPS3, LCN2, FTL, PAK1, MUC13, ZNF664, SMS, DYNLRB1, FAU, MRPL28, OLFM4, HSBP1L1, HSD17B10, TMEM248, HJURP, RPL37A, RAB25, UBE2S, OTULINL, PPP1R11, UBE2E3, DAP, CYCS, CDIPT, SEMA3C, NAA10, ELOB, PDE4C, APRT, PSMC5, CCN2, HNRNPDL, MDK, HSPBP1, NDUFA5, MCRIP1, C6orf136, LSM4, ZG16, SMIM24, DDAH1, ATP6V1H, RPS16, CASK, PAXX, CA13, NPTN, CD24, IDH3G, MRPS35, CBR1, ZNF428, FAM174C, SBDS, CHST2, PDAP1, CCND2, PDIA3, VAMP8, CTNNA1, RPS15A, CPT1A, AP1M2, TSC22D1, KRT18, GMDS, CD74, GJB3, PPP3CB, PAM, SNF8, TSPAN1, HOXA9, MARCKSL1, AK4, RPL19, CANX, FBXL15, TMED10, SETD3, NCKAP1, HNRNPH2, SSR2, DSC2, PSME1, MYCBP, CCDC91, SLC35A1, SMIM3, PARVA, RPL38, GBE1, JPT1, NPC2, PREP, BLOC1S1, PGD, CABLES1, MYO6, NDUFAF3, PFDN6, GPS1, LGMN, ME1, ARPC1A, IFITM3, ITM2B, KRT14, CCL15, GASK1B, TARDBP, PIN1
Column: ppat.1008851.s008.xlsx-UP_aafA_genes_overlap-Unique_to_Colon

Genes (341): MSX1, HIPK3, MED14, RRAGD, SOCS4, ADIPOR2, BTG3, SGMS2, TMEM141, CBFA2T3, SLC5A5, ADAM10, RNF114, GAREM1, SH3BGRL, FRMD3, KCMF1, GPX1, ZNFX1, DCTN6, DUSP2, RNF186, YY1AP1, PNMA2, SMAD3, RAB2B, ARMCX3, HIVEP1, CHIC2, LMO7, CDC42EP3, AHR, PTP4A3, FNDC3B, SYS1, DNTTIP1, RILPL2, ARIH1, LIPG, ITGB6, PTTG1IP, POU6F1, CPXM1, CELF1, CILP2, NREP, LY6D, TMEM167B, EPS8, RNF111, RBMX2, RBPJ, GCNT3, TSPAN15, UBE3A, DERL1, VEZF1, LRRFIP2, RAB32, VHL, DNAJB1, YARS1, NR1D2, PRRG4, SMAD4, BLOC1S6, CDC42SE2, TMEM92, STXBP1, TSKU, BNIP3, FAM174A, SQSTM1, DCAF12, YIPF4, ARPP19, GIPC2, GABARAPL1, NRAS, THUMPD2, TRIM31, ASGR1, APBA3, CSF3, SAA2, ARHGAP42, MED28, LSM8, SUCO, ERAP2, SGPP1, LENG1, GRAMD2B, MMP10, UBTD2, KAT6A, FAM220A, EIF1, ZNRF1, SH2D1B, ZNF207, SLC38A3, CFLAR, ABI1, TOX3, TOX2, WFDC3, APOC1, CCDC174, PHF19, EIF1AD, CXorf38, RAI14, ING1, PLSCR1, BCL2L12, TNFRSF1B, SPHK1, KMT2A, AURKC, DIAPH2, DEGS1, POU2F1, DEK, IDO1, ZNF706, SHOC2, ZNF639, GOLGA5, RDH11, ZNF165, BMF, DRAP1, BACH1, LAMP3, NUP58, PLAAT3, PDZD8, PSAT1, SLC39A11, ITGA5, FBXO46, RFC2, NIPSNAP2, STRN3, SHF, YIPF6, RAB8B, TMEM191B, PLPP3, DYRK2, KIAA1191, SRP19, HINT3, PGLYRP2, POR, CTSS, FHL3, FMOD, IL34, CD2AP, RBMS1, FAM222B, KIF3C, HYCC2, SNIP1, SNTB1, DAPP1, EXOC4, PELO, CDK17, RUNX1, GMEB1, TAT, PRRX2, CTTNBP2NL, IMMP2L, IRS2, PHGDH, TMEM11, TECR, ALKBH7, SCAF4, FBXO33, LAD1, RRM2B, PI3, TBC1D22B, S100A3, VEZT, MSI2, CASP10, LRG1, IFI27L2, SOCS3, NUP98, KPNA4, TRIQK, ARID4B, AK3, MRGBP, GLCE, LPCAT2, ZNF267, BAG1, INSR, ECI1, MED4, WIPF2, PRPS2, SLAIN2, ANKRD33B, DEDD2, YTHDF1, UBL3, PLEKHF1, RETREG1, MAPK1IP1L, WAPL, CTSC, EID3, OSBP, NRBF2, SOCS1, IGFBP6, ANP32E, PABIR1, EXOSC4, JCAD, DCTN3, CCPG1, SIN3A, RBM22, KHDRBS1, TRAPPC6A, LARP6, TOR1AIP2, NOP53, SMN1, SERINC3, CNFN, CHCHD5, DDX19B, LAMTOR4, RBM15, NOL4L, OPTN, MGMT, MBD5, SMOC1, EGR3, SENP5, MED13, TSPYL1, GMPR, POLR2M, SDE2, HIVEP2, C3orf52, CA5B, CNOT6, ARL16, SAA1, TJP1, BAG4, CYLD, QTRT1, UBASH3A, TMEM263, CCDC85A, MDM4, POU2F2, WAC, MAST4, HIPK1, ARHGEF35, E2F7, PITPNB, NOD2, SLC43A3, TWSG1, PGCKA1, GPATCH2, TRIM54, PPM1B, IST1, SNRPN, SF3B5, SPAG16, UBE2D3, OSBPL10, RAC3, SENP2, GNAI3, UBXN6, SMIM1, MRPL52, ATF7, TPST1, ITGB8, CXCL10, ID4, VMP1, HSF2, TUBB2B, UBE2R2, QKI, ISM2, SLX9, ISG20L2, FEM1C, GJB2, CDC37L1, AOAH, CLMB, HSPA6, WNT10A, PQBP1, PRKD3, YTHDF3, RCHY1, MED30, TCEA1, PRSS2, FAM167A, LIN7C, PAFAH1B2, SLC6A18, PTS, SPOPL, N4BP3, WNT7A, CACUL1, RNF144B, SF1, VIM, MOB1B, RPS6KB1, MBNL2, ISY1, RAB22A
Column: ppat.1008851.s008.xlsx-UP_aafA_genes_overlap-Unique_to_Jejunum

Genes (46): EIF4A2, GNG12, MVB12A, DUOXA2, VPS26A, PRAP1, NUDT8, TMED3, CAMLG, PIK3IP1, SGK1, FXYD3, CAV2, FUOM, CD164, LAPTM4A, C8G, DUOXA1, CIB1, LAMTOR5, RNF7, CPD, TBC1D15, ARL6IP5, SDHD, SLFN5, S100A6, C12orf75, SOX9, GPX4, MIEN1, ACTR6, FIS1, MKRN1, TSTD1, MAT2B, ERG28, TMED2, GPR87, TSPAN13, SELENOW, NUCKS1, BST2, VPS37D, HSD17B12, H1-2
Column: ppat.1008851.s008.xlsx-UP_aafA_genes_overlap-Unique_to_Ileum

Genes (838): C1orf226, DNAJC13, CYTH3, PLK1, BTAF1, SCAND3, PLCXD2, TRIM44, LZTR1, CLRN3, COL5A3, ALG11, POP1, APBA1, CCDC9B, PPFIA4, CLMN, MYOM3, TUBA1B, TXNIP, ERICH5, TLN1, TSC2, POLRMT, FABP2, CD36, ZBTB40, BAHCC1, SLC26A3, RNF170, DENND11, DGCR8, SRF, TLR3, ZMYND15, ZNF525, RASSF6, KRCC1, RTL10, NTN1, MMAA, POMT2, DNAJC14, NBPF1, CD58, TNFSF10, CBX6, MAVS, MEGF8, TFDP2, LARGE1, PDXK, SLC4A2, INTS8, ATP13A2, ZXDC, MCF2L, CDC42BPB, ASF1A, BRPF3, ARHGAP35, MBNL3, PPCS, HTR2B, ARPIN, DYNLL1, STARD7, ACOT11, DTX4, SKI, SYTL5, CES2, PPP1R10, FBH1, COPS4, EGFR, ZBTB14, KIAA1549L, RNF213, DGKD, ZSCAN31, PITPNM1, ESCO2, TBC1D16, ABCB11, ARHGEF11, CALML4, OSBPL5, DISP2, FSCN2, KIF21B, MYO18A, MTRES1, OAT, PKD1, DPP4, VTA1, RAPGEF1, SLC3A1, MTHFR, KREMEN1, ADCY9, ENPP3, MOCS2, USP22, B3GALT5, FADD, TFIP11, SDC3, SLFN5, IFNE, SOS2, NBPF12, MASP2, MDN1, SMIM31, UGT2B17, NBPF3, ZNF480, RASSF10, CYB561D1, MLXIP, CCDC121, BECN1, POLR2A, RFX5, EBAG9, H6PD, RNF20, RHOBTB2, FAM53C, GALNT4, NADK, SOCS7, PPP1R3D, GPAA1, IGF1R, PPP4R3B, MYO5B, USO1, PAIP2, CUL3, RBL2, ICE1, SGSM2, KIFC3, LASP1, OPLAH, AADAC, UVSSA, ZNF862, TYRO3, ALAD, OLA1, SLC2A2, TOPORS, ZNF845, PLCL2, SLC10A1, PGPEP1, AMIGO1, PPP1R9B, ZFP3, ZNF770, PTER, CAD, NOMO3, VPS51, MED22, GRAMD4, GNPAT, CEP170B, FTH1, ATG5, PLAC9, CEBPZ, NATD1, PEX12, TMEM250, ZC3H14, SLFN12, RSKR, TCN1, SLC35E2B, DGKQ, EHMT2, SEC24C, GLE1, NF2, RPS6KA4, PARP1, TXLNG, ATPAF1, MYH7B, CHD3, SLC46A1, STAG3, KMT2D, ALDOB, PLEC, MYO1A, SPTBN5, ATRN, PEAK3, CSDE1, SGK1, EPHA10, HTT, ZDHHC14, AFAP1L2, GPRIN1, METTL13, GRK6, HCN4, GCNT4, CAP1, RAP1GAP2, LRRCC1, SNX6, NCOA5, INKA2, ZFTA, CLP1, KCNAB2, ZNF594, BCR, BCL2L14, SCRN3, SPTLC3, PFKFB4, MT1G, TRIM65, HSPA8, MICAL2, ZNF75A, LUZP1, MYH7, SRXN1, MAPKAPK3, TMT1B, SAMD9L, VNN2, P2RY2, CCDC127, UCK2, MATN2, TUBAL3, DGKZ, NIBAN1, TEP1, C22orf23, AIRIM, ACOX2, MTOR, CCT4, DNASE1, HECTD3, SLC25A34, GPM6B, BRF2, ANKRD52, ZNF510, ZNF836, BPHL, DLG5, VPS13D, MYO7B, SAMD9, WDR81, PSEN1, CTIF, FAM177B, NEURL1B, ZNF547, AP4S1, RECQL4, IRAK1, FBXO41, ABR, CUL9, ZNF37A, ITPR3, FASN, ANO4, ATP8B2, RAD50, AGO2, GALNT10, GUCY2C, SAMD12, UNC119B, KNOP1, DHRS7, USP54, TRAM2, RIOK2, C2CD2, SGPP2, PDZD2, LYZ, TMEM102, LXN, ZNF33A, LSS, GPATCH11, BCDIN3D, PITPNM3, TMEM94, ZFP41, TCHP, MLEC, HIF1AN, EIF3L, UGT1A10, DARS1, MPIG6B, LCMT2, LENG9, KBTBD4, FZD7, ODC1, ZNF493, TOMM40L, NUTM1, ZNF24, ZC3H15, MTNAP1, FNTA, APOL3, CASZ1, VAC14, PSD4, PEX1, SMG5, TRPV1, MAPKBP1, BOP1, KIF13B, FBXW12, FMO4, FBXO9, HENMT1, ABITRAM, THNSL1, ZCRB1, GAS2L1, MTIF2, TNNI1, FERMT1, MCM3AP, PLEKHA7, UNC13B, FAM53B, MAMDC4, GCN1, SNX19, ENKUR, POMGNT1, ME2, RAB11FIP4, CCL28, HBS1L, MTARC1, WASF2, SULT1C3, ACOT13, SACK1E, AGMAT, EXTL3, RCOR2, DISP1, FBXL19, ST3GAL1, TRIM66, TIMM21, RNF123, HYLS1, ADCY3, HHLA2, ZNF112, NIPAL2, MINK1, PITPNM2, CHURC1, AFG3L2, NCOR2, MIEF1, IL18BP, ANKFY1, IKBKG, ZNF485, MFAP3, RDH13, MLLT6, ZZEF1, PRX, EEF1B2, PDPK1, F8, DHFR, ADCY6, APPL1, MUC6, SIX5, TLN2, PLA2G4F, UGT2B7, SCRIB, ATXN1L, PEX11A, FHOD1, MTRF1L, GNA12, VWA5A, LAMA1, NBEAL1, ZNF740, LRRC71, GPR17, FOLH1, PSMD7, ACACB, CMTM4, SCYL3, BLTP2, ZNF646, PCNX3, POT1, RAB11FIP3, RB1CC1, SACK1B, GCNA, MTREX, SNX2, IQCN, MYRF, EDEM3, SYNPO, PEAK1, AGGF1, RIMKLA, ABCB10, AVIL, COG8, ZKSCAN5, ITPRIPL2, ELFN2, SMCR8, EIF5, MYBPC1, POLG, PM20D2, PRKCZ, KLHL36, LRP5, ATL1, ARAP1, KDM1B, NSD1, BCL2L15, TBC1D13, KIAA0513, MAN2A2, ARRDC4, LETM1, CHRNA10, BSCL2, HIPK2, MAST2, INTS1, LEO1, VDAC3, FOCAD, CCT6A, ZNF124, EEF1A1, MAT2A, LPIN3, THRA, ZMYND11, RBMX, RXRA, MTCL1, PI4KA, SZT2, ACY1, ALPK1, WASHC5, ZNF45, WWC1, SPEN, NISCH, FKTN, TNRC18, TAOK2, LTO1, TMEM229B, ZSWIM3, GPR153, PPP1R9A, CD99L2, LIMD1, PHRF1, SBF1, PSTPIP1, CNOT7, TET3, FAM217B, LRRK1, IPO5, ZNF302, KCNC3, SYT5, FAM151A, TOM1L2, CRYBG3, AMFR, SENP3, FUT8, TRANK1, MYOM1, CSMD2, LTK, SPTBN2, CP, RALB, ERVK3-1, FAN1, MTARC2, RAB8A, GIGYF1, PACS2, PCSK7, TSLIG3A, CYP26B1, CPQ, KLF13, MFAP4, DPH3, SMAP1, ALG12, STRADB, DNAH3, CIC, INTS3, CYP2F1, GAB2, KRT15, IRAK4, ZBTB7B, PNRC2, COL5A2, CCDC144A, SMIM30, ZNF512B, ERMAP, NKAPD1, PATZ1, CLCN2, TMEM184C, TNFSF15, MMP24, SELENOP, ZNF92, MAN2B1, CCT5, NBPF20, SACK1F, RNF40, TEF, SGSM1, ACSS1, PTK2B, ZNF180, NACC2, PTPN3, HPS6, TSPAN17, PCSK6, TTC27, THRB, BCL9L, REG1A, CCDC25, SLC22A23, MTF1, IQCE, CCDC93, FASTKD5, MIS12, CAPN15, LZIC, SNX7, ZBTB37, SCRN1, DUSP3, HELZ2, ADAMTSL4, H2AC13, PSMC1, FGFR3, ZNF605, SAP30L, CARD6, CASP8AP2, ELP1, CUL7, TRAF3, CERK, INTS13, PIEZO1, PIP4K2B, MFNG, CCDC17, RGP1, KAT14, DRC3, PLEKHH1, TMPRSS6, PTGER4, PRDM16, FYCO1, AGAP1, OPA3, DNAJC5, SLC9A3, NIPAL1, HDAC4, SH3PXD2A, PRLR, DIDO1, ABCD1, ZFYVE9, KIAA1143, AGPAT3, ZFP62, DERA, ZC3H7B, ZNF274, PIGP, MYH14, SLC24A1, LIMS2, GDI2, NOMO2, PTPRB, HACD3, CCDC85C, SMG8, TBC1D14, ZSWIM8, PCF11, CNIH4, PSKH1, CHDH, AFG1L, SNX8, LASP1NB, TTC7A, CMTR2, MT1M, CCL14, ETFRF1, ZBTB39, HERC2, CFI, SERPINB4, CASP5, IFTAP, DNAH1, OXSM, JRK, ZNF654, MYH15, LLGL1, ARHGEF37, DIPK1A, ATXN7L3, EPHB6, PNPO, URB2, ZNF710, YEATS2, ENTPD6, AGRN, PLEKHA6, DNMT3A, RBBP9, MAB21L3, ANKS6, ZNF334, VARS2, TSR1, NLRX1, DENND1C, TDRD7, SOWAHB, UNC5B, POLE, MUC3A, UBN1, SH3BP5L, TSTD2, ZC3H4, FHIP2B, NR1I2, KLHL31, SLC11A2, EDC4, LMTK1, MRPS33, STK35, TMEM171, NOP9, CYP2R1, NPR2, ZNF616, SLC22A13, TOPBP1, GNA11, LRRC20, SYT7, KSR1, SEC11C, RECQL5, UBR4, POF1B, NDST1, KDM4B, ZNF823, ACACA, SCAMP5, PUS3, MT1H, TMEM117, ZSCAN30, TECPR1, VSNL1, NEURL4, GATM, GPAM, CCNG1, SENP8, ACVRL1, PCM1, ANKZF1, TMCO4, MGAT3, CCN4, ACO2, SMG6, PRRC2B, CTDSP2, TRIM17, BEST1, ZBTB47, ASB13, EGLN1, VSIG10, PLXNA1, LYRM7, KATNIP, RIC8A, VNN1, CUL5, SMIM5, OMA1, QNG1, WDR5, HOMEZ, CDC42BPG, PLBD1, RTL6, RNF31, DNAAF5, TFCP2L1, SCARF1, STAB2, ZNF552, FSAF1, ENTPD5, TRIM40, SLC45A3, RIOX2, ZHX3, CFAP410, PPP1R12B, ANKRD11, NCAPD2, FRK, KPNB1, LZTS3, LYRM1, SLC9A8, SPTB, MEP1A, PINK1, KCTD20, WSCD1, C2CD4D, TXNDC5, ABCA2, CEP192, TONSL, NIPAL3, PRR12, ZBTB42, NT5E, XYLT1, TRIP11, ZNF614, CCT2, POFUT1, ABCA3, SACK1G, TANC2, MTCL2, ABHD6, ANKEF1, DAGLA, ZNF488, KHNYN, FAM168B, NUAK1, DCTN1, CSPG4, CCDC142, FILIP1L, AIMP2, SRCAP, STEAP1, DAB2IP, BTBD9, TMCC1, ZBED1, NAT1, DHX32, TLR5
Column: ppat.1008851.s008.xlsx-dwn_HS_sig_p_val_0_05-GeneSymbol

Genes (75): LIMD1, NDST1, ZBTB42, SNX19, DGKD, FMO4, ZNF862, GPR153, TBC1D13, TLN2, IRAK1, CEP192, KLF13, CRYBG3, KHNYN, CYB561D1, ELFN2, MGAT3, EXTL3, CYP26B1, ZC3H7B, RGP1, ARHGEF37, FAM53B, XYLT1, CYTH3, HPS6, AGPAT3, USP22, TSTD2, ANKRD52, UNC119B, CCDC85C, RTL10, NOP9, PCSK6, DCTN1, PSKH1, LARGE1, PLXNA1, H6PD, TUBAL3, CDC42BPB, EIF5, FBXO9, DGCR8, CBX6, SEC24C, KREMEN1, IQCE, SOCS7, MAB21L3, OPA3, SLC35E2B, NSD1, ARPIN, RNF123, TRAM2, PTPRB, DENND1C, MLEC, ARHGAP35, SCARF1, SH3BP5L, ZFP3, POLG, TOM1L2, BLTP2, CCL14, RTL6, NCAPD2, ITPRIPL2, CAD, SACK1F, C1orf226
Column: ppat.1008851.s008.xlsx-DWN_HS_genes_overlap-Common_to_Duodenum_Jejunum_and_Colon

Genes (28): PRKCZ, PLCXD2, GCNT4, BCR, GATM, HIF1AN, CHDH, KLHL31, DUSP3, SACK1B, DENND11, YEATS2, SULT1C3, MMP24, ICE1, NEURL1B, ATXN7L3, ZNF770, ZNF823, TEF, MYO1A, SCRN1, PPP1R3D, TMEM171, NIPAL3, WASF2, SOWAHB, ATP13A2
Column: ppat.1008851.s008.xlsx-DWN_HS_genes_overlap-Common_to_Duodenum_and_Colon

Genes (82): RNF170, ZBED1, ZNF512B, DPH3, KIAA1549L, LAMA1, BEST1, APOL3, ZFP41, PNPO, ASF1A, ALG12, KDM1B, SRXN1, NOMO2, SPTLC3, AGGF1, TNNI1, FOCAD, MED22, LENG9, FBXO41, RHOBTB2, VSIG10, MYH15, TSPAN17, HBS1L, ZKSCAN5, TMCC1, MTIF2, PUS3, GDI2, DYNLL1, ACOX2, CEBPZ, PPCS, ZBTB14, ANKEF1, CCT6A, CCDC25, EDEM3, TSR1, CASP5, EHMT2, PINK1, DHRS7, RIC8A, EIF3L, NT5E, ENTPD5, LYZ, RFX5, SCRN3, TFIP11, WDR81, DHX32, METTL13, FADD, BECN1, DNAJC14, DERA, ZNF112, ZNF552, SLC4A2, ASB13, ABCA3, RPS6KA4, CYP2R1, PSMC1, ATP8B2, MTREX, SCYL3, ATL1, SAMD9, GALNT10, MDN1, KNOP1, ZNF740, SCAND3, HSPA8, FERMT1, SLC24A1
Column: ppat.1008851.s008.xlsx-DWN_HS_genes_overlap-Common_to_Duodenum_and_Jejunum

Genes (81): TAOK2, CERK, PLEKHA6, ZBTB47, PCSK7, SLC9A8, PRRC2B, KDM4B, CCDC142, PITPNM2, TRANK1, MASP2, CTIF, MEGF8, HDAC4, TLN1, SCRIB, ZNF493, NCOR2, ARAP1, PKD1, MTHFR, VARS2, LPIN3, PCNX3, SLC9A3, RAP1GAP2, CHRNA10, SBF1, IL18BP, MICAL2, KMT2D, CDC42BPG, INTS3, TBC1D14, SGSM2, VPS13D, CEP170B, MYO18A, SLC22A23, KSR1, PLEKHH1, PSD4, ARHGEF11, MYO7B, DGKQ, PPFIA4, THRA, HIPK2, LMTK1, PPP1R10, ZNF605, CHD3, ADCY6, CUL7, MAN2A2, ZNF124, AVIL, IQCN, CAPN15, DTX4, UBN1, ZNF510, NISCH, TMEM94, ITPR3, KRT15, PLA2G4F, SMG5, MCM3AP, LTO1, ZBTB40, LLGL1, BAHCC1, SMG6, PLAC9, ACOT11, TBC1D16, PITPNM3, TECPR1, CLCN2
Column: ppat.1008851.s008.xlsx-DWN_HS_genes_overlap-Common_to_Jejunum_and_Colon

Genes (241): SLC45A3, FKTN, ACOT13, SAMD9L, VPS51, CCT4, CMTR2, TMEM102, RALB, UGT2B17, NATD1, NIPAL1, ABITRAM, LZIC, PAIP2, GNPAT, ENKUR, ZCRB1, MOCS2, SLC11A2, ATPAF1, SERPINB4, NLRX1, FOLH1, SLC46A1, AFG1L, HECTD3, OXSM, FNTA, ZNF180, TDRD7, ACO2, STARD7, SNX2, PSEN1, CARD6, AMFR, SNX7, LYRM1, IFNE, MT1G, DISP1, LEO1, CAP1, CCL28, LYRM7, TNFSF10, KPNB1, DNAJC13, INTS8, ERICH5, PPP1R9A, OLA1, DPP4, BTBD9, SLC2A2, POF1B, FAN1, EGLN1, PLBD1, GUCY2C, UCK2, AMIGO1, SLC3A1, ABHD6, MIEF1, RIMKLA, TMEM250, FILIP1L, VSNL1, LRRC20, PLCL2, HHLA2, BCDIN3D, FABP2, ALAD, RIOK2, TLR3, PPP4R3B, FAM217B, AP4S1, FAM177B, TFDP2, CD99L2, SMIM31, SGPP2, AGMAT, VWA5A, MAN2B1, CP, ZNF33A, QNG1, RB1CC1, LASP1, TCN1, ESCO2, TSLIG3A, ACSS1, MFAP3, CD36, CLRN3, FRK, APPL1, VTA1, PEX1, ADCY3, EGFR, PEX11A, GPATCH11, PRX, MAPKAPK3, ZNF302, ZNF92, STRADB, BRF2, MEP1A, CCNG1, NOMO3, CES2, TMEM117, NIPAL2, OAT, ZBTB39, CUL3, CFI, CNOT7, SENP8, RBL2, FSAF1, CNIH4, SMAP1, BCL2L15, FBH1, WDR5, MBNL3, PRLR, ZNF614, NIBAN1, CSDE1, PFKFB4, MT1M, CCT5, LRRCC1, COPS4, VNN1, ZC3H15, ENPP3, GPAM, PM20D2, CCDC127, MT1H, KIAA0513, SNX8, RNF20, ANO4, TXLNG, MATN2, RAB8A, F8, PCM1, SLFN5, EEF1A1, CSMD2, NBPF3, KRCC1, PARP1, VNN2, IPO5, ALDOB, DARS1, THRB, REG1A, BCL2L14, MMAA, FUT8, GRK6, NKAPD1, NCOA5, CCDC121, ZFYVE9, NAT1, ME2, FTH1, PTER, SELENOP, TXNIP, ATG5, RBBP9, DHFR, MTRF1L, WASHC5, LZTS3, HACD3, ERMAP, SNX6, ZHX3, LCMT2, KIAA1143, ATRN, FYCO1, SOS2, AIRIM, MYO5B, RAD50, ZBTB37, POT1, ZNF45, CALML4, SMG8, SYTL5, TMEM184C, KBTBD4, URB2, LRP5, ZC3H14, ALG11, TOMM40L, ZNF24, RBMX, CHURC1, TRIM44, KCNAB2, TTC27, ETFRF1, USO1, CPQ, GNA12, ARRDC4, GLE1, ZFTA, SCAMP5, SAP30L, GALNT4, DIPK1A, ZMYND11, CLP1, TLR5, POFUT1, RNF40, TNFSF15, UGT2B7
Column: ppat.1008851.s008.xlsx-DWN_HS_genes_overlap-Unique_to_Duodenum

Genes (188): CIC, LETM1, SMCR8, DNAJC5, RXRA, MTF1, SRCAP, KIF13B, CCDC9B, HTR2B, ANKRD11, PCF11, ODC1, PGPEP1, RASSF6, TET3, TRAF3, ZC3H4, GCN1, NBPF12, PPP1R12B, ZNF274, RAB11FIP3, NBEAL1, PDZD2, CCDC144A, SPTB, MYBPC1, SACK1G, KCTD20, GPM6B, PLEC, MLLT6, MUC6, BRPF3, ZBTB7B, ZNF616, GNA11, SZT2, NR1I2, ZNF646, ABCA2, MFAP4, ZNF836, SMIM5, ZSWIM3, MAVS, SKI, INKA2, MAPKBP1, MYOM3, SH3PXD2A, DIDO1, LUZP1, GIGYF1, SLC26A3, FASN, KLHL36, CSPG4, SAMD12, C2CD2, SYT5, POLR2A, PDXK, PIEZO1, CTDSP2, HELZ2, SPEN, H2AC13, UNC5B, GPR17, SRF, MAST2, MYRF, ZSWIM8, CUL9, STAG3, MTCL2, MYOM1, ADCY9, TYRO3, BCL9L, PLEKHA7, ANKFY1, HTT, AGO2, UVSSA, B3GALT5, IGF1R, DAB2IP, DNASE1, NBPF20, MYH7B, PSTPIP1, ZNF710, TRPV1, AGRN, DLG5, LSS, MYH7, GPAA1, UBR4, PDPK1, SYNPO, MAT2A, LIMS2, TOPORS, CASZ1, LASP1NB, FSCN2, TMCO4, DNAH1, MTCL1, MYH14, USP54, NF2, OPLAH, TRIM66, ACACA, KCNC3, TRIM17, TMPRSS6, SLC22A13, RECQL5, MLXIP, RNF213, CCDC93, DNMT3A, CCDC17, KIFC3, HOMEZ, SYT7, CASP8AP2, CLMN, PHRF1, KIF21B, RDH13, TFCP2L1, STK35, PEAK1, ABCB11, MIS12, ZNF654, OSBPL5, ERVK3-1, HERC2, ATXN1L, TRIM40, SPTBN5, LRRK1, MFNG, TNRC18, STAB2, PITPNM1, DISP2, ABR, ALPK1, POLE, RAB11FIP4, BTAF1, JRK, NACC2, ADAMTSL4, TMEM229B, ZSCAN30, ZZEF1, MAMDC4, ST3GAL1, MUC3A, TTC7A, P2RY2, TEP1, RAPGEF1, ZNF75A, KATNIP, ACVRL1, TANC2, PTGER4, COL5A3, CYP2F1, CMTM4, NTN1, GAB2, GPRIN1, ZXDC, C22orf23, FAM53C, ZSCAN31
Column: ppat.1008851.s008.xlsx-DWN_HS_genes_overlap-Unique_to_Colon

Genes (142): PNRC2, ZNF37A, SMIM30, EEF1B2, IRAK4, KAT14, SLC25A34, MTNAP1, VAC14, RNF31, POMT2, PIGP, MINK1, ZNF845, ACACB, MRPS33, PI4KA, ZNF488, ANKZF1, AIMP2, COL5A2, ZNF525, APBA1, DNAH3, WWC1, CFAP410, FBXL19, LZTR1, RCOR2, PPP1R9B, SLC35E2B, STEAP1, GAS2L1, AFAP1L2, CUL5, DAGLA, BPHL, SENP3, FAM168B, INTS13, DRC3, DGKZ, PACS2, RIOX2, VDAC3, PEX12, ZDHHC14, PTPN3, PRDM16, RSKR, EBAG9, PTK2B, SPTBN2, COG8, GRAMD4, SLC10A1, LTK, FAM151A, TONSL, ACY1, C2CD4D, ZFP62, TIMM21, INTS1, ZNF594, AADAC, HCN4, ENTPD6, FBXW12, HENMT1, SACK1E, SLFN12, BOP1, POLRMT, ZNF485, LXN, UGT1A10, ZNF480, EPHB6, FHOD1, MCF2L, POMGNT1, PLK1, TRIP11, FASTKD5, POP1, EDC4, ABCB10, DNAAF5, OMA1, NPR2, TCHP, PIP4K2B, UNC13B, TMT1B, NBPF1, CCT2, FZD7, RASSF10, FHIP2B, TSC2, PATZ1, SGK1, TOPBP1, NEURL4, IFTAP, ANKS6, ABCD1, TRIM65, RECQL4, ZNF547, ZNF334, PEAK3, PSMD7, IKBKG, TUBA1B, SGSM1, GCNA, CD58, SEC11C, MPIG6B, EPHA10, HYLS1, MTOR, ELP1, NADK, NUAK1, AFG3L2, TXNDC5, ZMYND15, NUTM1, CCN4, THNSL1, SIX5, AGAP1, FGFR3, LRRC71, MTRES1, BSCL2, PRR12, WSCD1, SDC3
Column: ppat.1008851.s008.xlsx-DWN_HS_genes_overlap-Unique_to_Jejunum

Paper: PMC7553275 (part 4 of 8)
